Source: Rummagene, which extracts columns of genes from supplementary tables. Genes are given as human symbols even where the study used another organism, and not in the table's order.

Genes (271): AAAS ABI1 ABI2 ABL1 ABR ABRACL ACD AFDN AFF1 AKT1 ALMS1 AMMECR1 APCDD1 APPL1 APPL2 ARAF ASPM ASPSCR1 ATRX BCAR1 BCAS2 BCCIP BCL7A BCL7B BCL7C BICRA BIRC5 BOP1 BRAT1 BRCA1 BRCA2 BRCC3 BRI3BP BRMS1 BUD23 CAGE1 CASC3 CBL CBLL1 CCM2 CDV3 CEP43 CFDP1 CFHR5 CLEC20A CLN6 CLPTM1L CRK CRKL CRYBG2 CSK CUX1 CYLD DAD1 DEK DENND2B DGCR2 DIAPH3 DIRAS2 DLG1 DLG3 DOCK1 DPCD EIPR1 ELK1 ENTR1 ERBB2 ERBB3 ESS2 ETHE1 FANCD2 FANCE FANCG FANCI FAU FLVCR1 FRG1 FRK FXR1 FXR2 GFUS GGNBP2 GLIPR2 GOLM2 HCFC2 HDHD5 HID1 HIP1R HPS5 HRAS HYPK IBTK JUNB JUND KRAS LATS1 LLGL1 LLGL2 LLPH LMTK2 LYN LZTS2 MAFF MAFG MAFK MAGED1 MAGED2 MAX MAZ MCC MCTS1 MELTF MEN1 MET MGA MIA2 MIA3 MLC1 MLF2 MLLT1 MLLT10 MLLT6 MMAA MMAB MOSPD1 MOSPD2 MOSPD3 MRPL58 MRTFA MTA1 MTA2 MTA3 MTUS1 MYBL2 NAIP NDN NF1 NHS NIPA1 NIPSNAP2 NOP53 NPAT NPC2 NSD2 NSD3 NTPCR OCRL OFD1 OGA OPA1 OS9 OVCA2 PALB2 PARK7 PAWR PKD2 PML PNKD PNMA2 PPFIA1 PRCC PRNP PSEN1 PTK2 PTK7 PTP4A1 PTP4A2 PTPMT1 PTPN23 PTPRU PTTG1 PTTG1IP RAB5C RAB8A RABIF RAC1 RAC2 RAC3 RAF1 RALA RALB RAN RAP1A RAP1B RAP1GDS1 RAP2B RASA1 RB1 RBBP4 RBBP5 RBBP6 RBBP7 RBBP8 RBL1 RBL2 RCC1L REL RELA RHOA RHOG RLF RP2 RP9 RPGRIP1 RRAS RRAS2 RREB1 RSU1 SAAL1 SART1 SART3 SBDS SCAI SERF2 SET SETMAR SHB SHC1 SKI SKIL SLA2 SLX4IP SND1 SPAG1 SPART SPG7 SPRYD7 SRC SRCIN1 SS18 SS18L1 SSB SSNA1 SSX2IP ST13 ST14 ST18 STOML2 TACSTD2 TCOF1 TES TFG TFPT THADA TNFRSF10A TNFRSF10B TP53BP1 TP53BP2 TP53I11 TP53I3 TP73 TPD52 TPD52L1 TPD52L2 TPT1 TSC1 TSC2 TSG101 TSSC4 TYK2 TYRO3 UTP25 UTP4 VAV2 WASL WFS1 WTAP XPA XPC YES1 ZNRD2
Column: mmc2.xlsx-TS_proto-onco_Y-kin_pathol-Unnamed_2

Genes (324): AMFR ANKIB1 ARIH1 ARIH2 ASCC2 AUP1 BAP1 BARD1 BAZ1A BAZ1B BSPRY CAND1 CLINT1 CRBN CUL1 CUL2 CUL3 CUL4A CUL4B CUL5 DCAF12L1 DCAF13 DCAF16 DCAF5 DCAF7 DCAF8 DCUN1D1 DCUN1D3 DCUN1D5 DDA1 DDRGK1 DPF1 DPF2 DTL DTX2 DTX3L EPN1 EPN2 FBXL17 FBXL18 FBXL20 FBXL6 FBXO11 FBXO22 FBXO28 FBXO3 FBXO38 FBXO46 FBXO5 FBXO7 FBXW11 FEM1B HECTD1 HECTD3 HERC1 HERC2 HERC4 HERPUD1 HUWE1 IMPACT ISG15 ITCH JADE2 LRSAM1 LTN1 MGRN1 MID1 MKRN2 MSL1 MSL2 MSL3 N4BP2 N4BP2L2 NAE1 NDFIP1 NEDD1 NEDD4 NEDD4L NPLOC4 OTUB1 OTUD4 OTUD6B OTULIN PCGF1 PCGF2 PEDS1-UBE2V1 PEX10 PEX12 PEX14 PHRF1 PICALM PSMA1 PSMA2 PSMA3 PSMA4 PSMA5 PSMA6 PSMA7 PSMB1 PSMB2 PSMB3 PSMB4 PSMB5 PSMB6 PSMB7 PSMB8 PSMB9 PSMC1 PSMC2 PSMC3 PSMC4 PSMC5 PSMC6 PSMD1 PSMD10 PSMD11 PSMD12 PSMD13 PSMD14 PSMD2 PSMD3 PSMD4 PSMD5 PSMD6 PSMD7 PSMD8 PSMD9 PSME1 PSME2 PSME3 PSME4 PSMF1 PSMG1 PSMG2 PSMG4 RAD18 RBX1 RC3H1 RING1 RLIM RNF10 RNF112 RNF113A RNF114 RNF121 RNF123 RNF126 RNF135 RNF138 RNF14 RNF168 RNF169 RNF170 RNF181 RNF187 RNF2 RNF20 RNF213 RNF214 RNF25 RNF40 RNF5 RNF6 RNF7 RSPRY1 RWDD4 RYBP SAE1 SENP1 SENP2 SENP3 SENP5 SENP6 SENP7 SHPRH SPOP SPOPL SQSTM1 STUB1 SUMO1 SUMO2 SUMO3 SYVN1 TMUB1 TMUB2 TRIM14 TRIM16 TRIM2 TRIM24 TRIM25 TRIM26 TRIM27 TRIM28 TRIM3 TRIM32 TRIM33 TRIM37 TRIM4 TRIM56 U2SURP UBA1 UBA2 UBA3 UBA5 UBA6 UBAC2 UBAP2 UBAP2L UBASH3B UBE2C UBE2D3 UBE2E1 UBE2E2 UBE2E3 UBE2G1 UBE2G2 UBE2I UBE2J1 UBE2J2 UBE2K UBE2L3 UBE2M UBE2N UBE2O UBE2Q1 UBE2R2 UBE2S UBE2T UBE2V1 UBE2V2 UBE2Z UBE3A UBE3C UBE4A UBE4B UBFD1 UBIAD1 UBL3 UBL4A UBL5 UBLCP1 UBN1 UBN2 UBQLN1 UBQLN2 UBQLN4 UBR2 UBR4 UBR5 UBR7 UBTD1 UBXN1 UBXN4 UBXN6 UBXN7 UBXN8 UCHL3 UCHL5 UFC1 UFD1 UFM1 UHRF1 UHRF2 UIMC1 UQCC1 UQCC2 UQCC3 UQCR10 UQCR11 UQCRQ USP1 USP10 USP12 USP13 USP14 USP15 USP16 USP17L1 USP17L10 USP17L11 USP17L12 USP17L13 USP17L15 USP17L17 USP17L18 USP17L19 USP17L20 USP17L21 USP17L22 USP17L24 USP17L25 USP17L26 USP17L27 USP17L28 USP17L29 USP17L3 USP17L30 USP17L5 USP19 USP20 USP22 USP24 USP25 USP3 USP30 USP33 USP34 USP36 USP37 USP39 USP4 USP42 USP43 USP47 USP48 USP5 USP7 USP8 USP9X UTY WWP1 WWP2 XIAP ZNRF2
Column: mmc2.xlsx-Ub_sign-Unnamed_2

Genes (760): AATF ABTB3 ACIN1 ADGB ADGRE5 ADNP AGTRAP AIDA AIFM1 AIFM2 AIG1 AIP AMOTL2 ANAPC1 ANAPC10 ANAPC16 ANAPC2 ANAPC4 ANAPC5 ANAPC7 API5 APIP ARHGAP1 ARHGAP10 ARHGAP11A ARHGAP12 ARHGAP17 ARHGAP21 ARHGAP26 ARHGAP27 ARHGAP32 ARHGAP33 ARHGAP35 ARHGAP5 ARHGAP8 ARHGDIA ARHGEF1 ARHGEF11 ARHGEF12 ARHGEF16 ARHGEF18 ARHGEF2 ARHGEF39 ARHGEF40 ARHGEF5 ARHGEF7 ARNT ARRB1 ARRB2 ATG16L1 ATG2A ATG2B ATG3 ATG4B ATG5 ATG7 ATG9A ATRN AVEN AXIN1 BABAM1 BABAM2 BAD BAG2 BAG3 BAG4 BAG5 BAG6 BAK1 BANP BAX BBC3 BCAP29 BCAP31 BCL2L1 BCL2L12 BCL2L13 BCLAF1 BCOR BCORL1 BCR BECN1 BID BMPR1A BNIP1 BNIP3L BRDT BTBD9 BUB1 BUB1B BUB3 BYSL C2CD2 C2CD2L C2CD5 CAAP1 CAB39 CAB39L CABIN1 CACNG6 CACYBP CADPS CADPS2 CALCOCO2 CALN1 CAMSAP1 CAMSAP2 CAMSAP3 CANT1 CAPRIN1 CARHSP1 CARMIL1 CASK CASP8AP2 CCAR1 CCAR2 CCDC12 CCDC124 CCDC127 CCDC134 CCDC137 CCDC154 CCDC174 CCDC175 CCDC18 CCDC186 CCDC22 CCDC25 CCDC33 CCDC40 CCDC43 CCDC47 CCDC50 CCDC51 CCDC59 CCDC6 CCDC85B CCDC85C CCDC86 CCDC88C CCDC9 CCDC90B CCDC97 CCN2 CCNA2 CCNB1 CCNB2 CCNC CCNE2 CCNH CCNK CCNL1 CCNL2 CCNT1 CCNT2 CCNY CCP110 CCPG1 CD14 CD151 CD276 CD2AP CD2BP2 CD36 CD44 CD46 CD47 CD55 CD58 CD59 CD63 CD74 CD81 CD9 CD99 CDC123 CDC16 CDC20 CDC23 CDC26 CDC27 CDC37 CDC40 CDC42 CDC42EP1 CDC42EP2 CDC42EP4 CDC5L CDC6 CDC7 CDC73 CDCA2 CDCA3 CDCA5 CDCA7 CDCA7L CDCA8 CDK1 CDK2AP1 CDK5RAP1 CDK5RAP2 CDK5RAP3 CDKAL1 CDKN1B CDKN2AIP CENATAC CENPU CENPV CFAP410 CGREF1 CHAMP1 CHCHD2 CHCHD3 CHCHD4 CHCHD6 CHD1 CHD2 CHD3 CHD4 CHEK1 CHERP CHP1 CHRNE CHTF18 CHUK CIAPIN1 CIB1 CINP CIRBP CIZ1 CLEC16A CLSPN CNBD2 CNIH4 CNNM2 CNNM3 CNNM4 CNPY2 CNPY3 CNTLN CNTRL CNTROB COMMD10 COMMD4 COMMD9 COPS2 COPS3 COPS4 COPS5 COPS6 COPS7A COPS7B COPS8 CPNE1 CPNE2 CPNE3 CPPED1 CRABP2 CRACR2A CRACR2B CRAMP1 CREB1 CREBBP CREM CRLF3 CST3 CSTA CSTB CTNNAL1 CTNNBL1 CWF19L1 CWF19L2 CXADR CXCL16 CXCL3 CXCL5 CYLC1 DAAM1 DAP3 DAXX DBI DCDC2 DEPDC1B DIABLO DIAPH1 DIAPH2 DIDO1 DOCK5 DOCK6 DOCK7 DOCK9 DRG1 DRG2 DVL1 DVL2 EBAG9 ECSIT ECT2 EFCAB14 EFHD2 EFNA1 EFNB1 EGFR EI24 ELP1 EPHA1 EPHA2 EPHA7 EPHB2 EPHB3 EPHB4 EPS15 EPS15L1 EPS8 ERBIN ERICH5 ERRFI1 ESRRA EVI5 F11R FAF1 FAF2 FAS FGD3 FGD4 FGFBP1 FGFRL1 FHL2 FHL3 FRS2 FUNDC2 FZD6 FZR1 G3BP1 G3BP2 GABARAPL2 GADD45GIP1 GAPVD1 GAS2L3 GCA GCOM1 GDA GDF15 GDI1 GDI2 GFER GHITM GIT1 GIT2 GMEB1 GMEB2 GMFB GMPR2 GMPS GNA11 GNA12 GNA13 GNAI1 GNAI2 GNAI3 GNAQ GNAS GNB1 GNB2 GNG12 GNG5 GNL1 GNL2 GNL3 GNL3L GPHRA GPHRB GPN1 GPR108 GPR180 GPR39 GPRC5C GPRIN1 GPRIN2 GPS1 GPSM2 GRB2 GRB7 GRM1 GRN GRWD1 GSPT1 GSPT2 GTPBP1 GTPBP10 GTPBP2 GTPBP4 GTPBP6 GTSE1 GUF1 HDGF HDGFL2 HDGFL3 HEXIM1 HEXIM2 HGS HIF1AN HIGD1A HIGD2A HMMR HYOU1 IFI30 IFI35 IFIT2 IFITM2 IFITM3 IFNGR1 IFT54 IGBP1 IGF1R IGF2BP2 IGF2BP3 IGF2R IGHMBP2 IGSF3 IK IKBIP IKBKB IL18 ILF2 ILF3 INCENP ING1 ING2 INSR IQGAP2 IQGAP3 IRF2 IRF2BP1 IRF2BP2 IRF3 IRGQ IRS2 ITPR1 ITPR2 ITPR3 JRKL KTN1 LBR LCN2 LCOR LDLR LENG1 LENG8 LENG9 LETM1 LRCH1 LRCH4 LRIF1 LRP10 LRP2 LRP4 LRP6 LRP8 LRPAP1 LRRC1 LRRC40 LRRC41 LRRC47 LRRC57 LRRC59 LRRC75A LRRIQ1 LSR LTBP1 LYAR LYRM4 LYRM7 M6PR MAD1L1 MAD2L1 MAD2L1BP MADD MANF MCF2L MCUB MEAK7 MFGE8 MIDEAS MIEN1 MIS18BP1 MIX23 MKI67 MORC2 MORC3 MORC4 MPHOSPH10 MPHOSPH6 MPHOSPH8 MPHOSPH9 MPLKIP MRFAP1 MST1R MTBP MTCL2 MYADM MYBBP1A MYCBP MYCBP2 MYDGF NCDN NCLN NCR3LG1 NCS1 NCSTN NDE1 NDRG1 NDRG2 NDRG3 NECAB2 NECTIN2 NENF NEO1 NET1 NFATC2IP NGRN NHLRC2 NHSL1 NID2 NIF3L1 NIN NIPSNAP1 NKAP NKRF NKTR NLE1 NLRC3 NLRP13 NLRP2 NLRX1 NMI NMRAL1 NOA1 NOB1 NOTCH2 NR2C1 NR2C2 NR2F6 NUDC NUDCD1 NUDCD2 NUMB NUMBL NXN OCIAD1 OCIAD2 ODAD3 ODAD4 OGFR OIP5 OLR1 OPHN1 OR11H4 OR13H1 OR4K3 OR52J3 OR5AC2 OR6N2 OSTF1 OXR1 PAK1IP1 PALM3 PCM1 PCNP PCNT PDCD10 PDCD11 PDCD2L PDCD4 PDCD5 PDCD6 PDCD6IP PDCD7 PEF1 PGRMC1 PGRMC2 PHB1 PIBF1 PLAUR PLPBP PLRG1 PMF1 POGZ POLR1G POTEE PROCR PROSER2 PRR12 PRR15L PRR36 PTGFRN PTMA PVR QRICH1 QSER1 RACK1 RALGAPB RAP2C RAPGEF1 RAPGEF5 RAPGEF6 RAPH1 RARG RASAL2 RASSF1 RASSF7 RBPJ RCC1 RCE1 REEP4 REEP5 RELL1 REPS1 RER1 RGN RGS10 RGS3 RHEB RHOF RHOT1 RHOT2 RIC8A RIOX2 ROCK2 ROMO1 ROR1 RRAGB RRAGC RTKN RXRA RXRB RYR1 S100A14 S100A16 S100PBP S1PR5 SARAF SASH1 SAV1 SBF1 SCARB1 SCARB2 SDF4 SFN SH2D3A SH2D4A SH3BGRL SH3BGRL3 SH3BP1 SH3BP4 SH3D19 SH3GL1 SH3GLB1 SH3GLB2 SH3KBP1 SH3PXD2B SHCBP1 SHKBP1 SHOC2 SHROOM2 SIGIRR SIKE1 SIPA1 SKP1 SORL1 SORT1 SOS1 SOS2 SRA1 SRPRA SSR1 SSR3 SSR4 STAM STAM2 STAP2 STIM2 STRN3 STRN4 STX2 SYAP1 SYT7 SYTL1 SYTL2 SYTL4 TANC1 TANK TAS2R42 TBL1XR1 TESC TEX10 TEX264 TEX30 TGFB1 THRAP3 TIMELESS TIPRL TMBIM6 TMEM9B TMPO TNIP1 TOLLIP TPRN TRABD TRAF2 TRAF3 TRAF4 TRAIP TRAP1 TREML2 TRIP10 TRIP11 TRIP12 TRIP13 TRIP4 TRIP6 TSPY10 TSPY2 TSPY3 TSPY4 TSPY8 TTC13 TTC14 TTC17 TTC19 TTC21B TTC27 TTC33 TTC39C TTC5 TTC7A TTC8 TTC9 TULP3 TXLNA TXLNG UACA ULBP2 URGCP UTS2 VAC14 VANGL1 VSNL1 VWDE WLS WNT10B WNT6 XPR1 YJU2 ZFHX3 ZFP36L1 ZNG1A ZNG1E ZNG1F ZNHIT2
Column: mmc2.xlsx-Recep_Sign_Cell_cycl_Adapt_prot-Unnamed_2

Genes (257): AAK1 ACP1 ACP2 ACP6 ACYP1 ADK AK2 AK4 AKAP1 AKAP11 AKAP12 AKAP13 AKAP17A AKAP5 AKAP8 AKAP8L AKAP9 ALPK2 ARPP19 AURKA BMP2K CDC42BPA CDC42BPB CDC42BPG CDK10 CDK11A CDK12 CDK13 CDK16 CDK17 CDK2 CDK4 CDK5 CDK6 CDK7 CDK8 CDK9 CIT CKMT1B CKS1B CLK1 CLK2 CLK3 CNEP1R1 COQ8A COQ8B CSNK1A1 CSNK1D CSNK1E CSNK1G1 CSNK1G2 CSNK1G3 CSNK2A1 CSNK2A2 CSNK2B CTDP1 CTDSP1 CTDSPL CTDSPL2 DAPK3 DCK DCTPP1 DGKQ DOK1 DTYMK DUSP11 DUSP12 DUSP3 DUT DYRK1A DYRK4 ENSA EYA3 FASTKD2 FASTKD5 GAK GCN1 GRK2 GRK6 ILK ILKAP INPP5A INPP5B INPPL1 ITPA ITPK1 JAK1 KIDINS220 MAGI1 MAGI3 MAP2K1 MAP2K2 MAP2K4 MAP3K3 MAP3K5 MAP3K7 MAP4K3 MAP4K4 MAP4K5 MAPK1 MAPK10 MAPK13 MAPK14 MAPK15 MAPK3 MAPK8IP3 MAPK9 MAPKAPK3 MAPKAPK5 MARCKS MARK2 MARK3 MASTL MELK MINK1 MLKL MNAT1 MOB1A MOB2 NCK1 NEK2 NEK5 NEK7 NEK9 NME1 NME3 NUCKS1 OXSR1 PAK1 PAK2 PAK4 PAK6 PALD1 PASK PBK PDK1 PDK3 PDPK1 PEAK1 PGAM5 PHACTR2 PHACTR4 PI4KA PI4KB PIK3C2A PIK3C3 PIP4K2A PKMYT1 PKN2 PKN3 PLK1 PLPP6 PPM1A PPM1B PPM1G PPME1 PPP1CA PPP1CB PPP1CC PPP1R10 PPP1R11 PPP1R12A PPP1R12C PPP1R13B PPP1R13L PPP1R14B PPP1R14C PPP1R16A PPP1R2 PPP1R21 PPP1R26 PPP1R35 PPP1R7 PPP1R8 PPP1R9A PPP1R9B PPP2CA PPP2R1A PPP2R1B PPP2R2A PPP2R5A PPP2R5C PPP2R5D PPP2R5E PPP3CA PPP3CB PPP3CC PPP3R1 PPP4C PPP4R1 PPP4R2 PPP4R3A PPP5C PPP6C PPP6R1 PPP6R2 PPP6R3 PRKAA1 PRKAB1 PRKAB2 PRKACA PRKAG1 PRKAR1A PRKAR2A PRKCA PRKCI PRKCSH PRKCZ PRKD2 PRKDC PRKG1 PRKRA PSPH PTEN PTPA PTPN1 PTPN11 PTPN12 PTPN13 PTPN14 PTPN2 PTPN3 PTPN6 PTPN9 PTPRF PTPRG PTPRJ PTPRK PTPRR PTPRS RIOK1 RIOK2 RIPK1 ROCK1 RPS6KA4 SIK3 SLK SRPK1 SRPK2 SSU72 STK11IP STK24 STK26 STK3 STK35 STK39 STRAP TIGAR TNIK TP53RK TRIB1 TTK TYMP VRK1 VRK2 WNK1 WNK3
Column: mmc2.xlsx-Kinase_P-atase_Inh_Sub-GeneSymbol

Genes (646): ABHD14A-ACY1 ABT1 ADNP2 AEBP2 AFF4 AGO1 AGO2 AHCTF1 AQR ASCL2 ASXL1 ASXL2 ATF1 ATF2 ATF6 ATF6B ATF7 ATF7IP ATN1 ATP5MF-PTCD1 BACH1 BCL11A BCL2L2-PABPN1 BDP1 BICRAL BIVM-ERCC5 BPTF BRD2 BRF1 BTAF1 BTF3 BTF3L4 BUB1B-PAK6 BUD13 BUD31 CASZ1 CBFB CC2D1A CC2D1B CDX2 CEBPB CEBPG CEBPZ CELF1 CELF2 CIC CIRSR CLASRP CLOCK CLP1 CNBP CNOT1 CNOT10 CNOT11 CNOT2 CNOT3 CNOT4 CNOT7 CNOT8 CNOT9 COMMD3-BMI1 CORO7-PAM16 CPSF1 CPSF2 CPSF3 CPSF4 CPSF6 CPSF7 CRTC3 CSTF1 CSTF2 CSTF2T CSTF3 CTBP1 CTBP2 CTCF CTR9 CUX2 DBR1 DCP1A DDX1 DDX10 DDX3X DDX5 DDX6 DHX15 DHX8 DHX9 DISP2 DR1 E2F3 E2F6 E2F7 E4F1 EAF1 EAPP EDC3 EDC4 EDF1 EDRF1 EEF1AKMT4-ECE2 EFTUD2 EGR1 EHF ELF1 ELF2 ELF3 ELF4 ELL ELOA ELOB ELOC ENY2 EPC1 EPC2 ESF1 ESRP1 ESRP2 FHAD1 FOSL1 FOSL2 FOXA1 FOXJ2 FOXJ3 FOXK1 FOXK2 FOXO3 FOXP1 FOXP4 GABPA GATA2 GATA6 GATAD1 GATAD2A GATAD2B GCFC2 GIGYF2 GRHL2 GTF2B GTF2E1 GTF2E2 GTF2F1 GTF2F2 GTF2H1 GTF2H2 GTF2H2C GTF2H2C_2 GTF2H3 GTF2H4 GTF2I GTF2IRD1 GTF3C1 GTF3C2 GTF3C3 GTF3C4 GTF3C5 GTF3C6 HBS1L HLTF HMGA1 HMGB1 HMGB2 HMGB3 HMGN1 HMGN2 HNF1B HNF4A HOMEZ HOXA10 HOXA13 HOXB6 HOXB7 HOXB8 HOXB9 HSF1 HSPE1-MOB4 ICE2 INTS11 ISY1-RAB43 IWS1 JARID2 KANSL1 KANSL2 KANSL3 KLF16 KLF4 KLF5 L3MBTL2 L3MBTL3 LAGE3 LEF1 LEO1 LIN54 LIN9 LRPPRC LRRFIP1 LRRFIP2 LSM1 LSM12 LSM14A LSM14B LSM2 LSM3 LSM4 LSM5 LSM6 LSM7 LSM8 MAML1 MBNL1 MBNL2 MEAF6 MED1 MED10 MED11 MED12 MED13 MED13L MED14 MED15 MED16 MED17 MED20 MED23 MED24 MED25 MED27 MED29 MED31 MED4 MED7 MED9 MEMO1 MLX MNT MNX1 MORF4L1 MORF4L2 MOV10 MPND MRGBP MRTFB MTF2 MTREX MYT1L NAB2 NACC1 NCAPD2 NCAPD3 NCAPG NCAPG2 NCAPH NCBP2 NCBP3 NCOA2 NCOA3 NCOA5 NCOA6 NCOA7 NCOR1 NCOR2 NEDD8-MDP1 NELFA NELFB NELFCD NELFE NFAT5 NFIA NFIB NFIC NFIL3 NFIX NFKB1 NFKB2 NFKBIL1 NFRKB NFX1 NFXL1 NFYA NFYB NFYC NOAZFP NOC2L NONO NR2C2AP NR2F1 NR2F2 NRDE2 NRF1 NSD1 NSRP1 NUFIP1 NUFIP2 PABPC1 PABPC4 PABPN1 PAF1 PAIP1 PALM2AKAP2 PATL1 PATZ1 PAX6 PAX9 PAXBP1 PAXIP1 PBX1 PBX2 PBXIP1 PCBP1 PCBP2 PCF11 PCID2 PDX1 PELO PELP1 PHB2 PHC3 PHF10 PHF12 PHF14 PHF19 PHF20 PHF20L1 PHF21A PHF23 PHF3 PHF5A PHF6 PHF8 PIAS1 PIAS2 PIAS4 PIH1D1 PKNOX1 PNO1 POLR1F POLR1H POLR3D POU2F1 PPAN-P2RY11 PQBP1 PRDM10 PRDM15 PRDM2 PREB PRP4K PRPF18 PRPF19 PRPF3 PRPF31 PRPF38A PRPF38B PRPF4 PRPF40A PRPF6 PRPF8 PSIP1 PSPC1 PTGES3L-AARSD1 PYGO2 PYM1 RAI1 RAI14 RCOR1 RECQL4 RECQL5 REST REV3L RFX1 RFX2 RFX3 RFX5 RFXAP RHOBTB3 RHPN2 RPL17-C18orf32 RPL36A-HNRNPH2 RPRD1A RPRD1B RPRD2 RPS10-NUDT3 RRP1 RRP12 RRP15 RRP1B RRP36 RRP7A RRP8 RRP9 RTF1 RUNX1 RUNX2 RUVBL1 RUVBL2 SAFB2 SAP130 SAP18 SAP30 SAP30BP SAP30L SBNO1 SCML2 SETX SGF29 SIN3A SIN3B SIRT1 SIRT3 SIRT5 SIRT6 SIRT7 SLBP SLTM SMAD1 SMAD2 SMAD3 SMAD4 SMAD5 SMG8 SMG9 SOX9 SP1 SP100 SP2 SP3 SPEN SPTY2D1 SREBF2 SRFBP1 SRRT SSRP1 STAT1 STAT2 STAT3 STAU1 SUB1 SUDS3 SUPT16H SUPT20H SUPT4H1 SUPT5H SUPT7L SYMPK SYNJ2BP-COX16 TADA1 TADA2A TADA2B TADA3 TAF1 TAF10 TAF12 TAF2 TAF4 TAF4B TAF5 TAF6 TAF7 TAF9 TAX1BP1 TAX1BP3 TBP TBX3 TCEA1 TCERG1 TCF12 TCF20 TCF25 TCF3 TCF7L2 TEAD1 TEAD3 TEAD4 TEFM TENT4B TFAM TFAP2A TFAP4 TFB1M TFB2M TFCP2 TFCP2L1 TFDP1 TFE3 TGIF1 TMED7-TICAM2 TMF1 TONSL TPTEP2-CSNK1E TSC22D4 TSLIG1 TTF1 TTF2 TUT7 UBP1 UBTF UPF1 USF1 USF2 VEZF1 WDFY1 WDHD1 WRAP53 YAP1 YBX1 YY1 YY2 ZBED6 ZBTB10 ZBTB11 ZBTB14 ZBTB17 ZBTB2 ZBTB21 ZBTB33 ZBTB35 ZBTB38 ZBTB4 ZBTB40 ZBTB44 ZBTB7A ZBTB9 ZC2HC1A ZC3H10 ZC3H11A ZC3H13 ZC3H14 ZC3H15 ZC3H18 ZC3H4 ZC3H6 ZC3H7B ZC3H8 ZC3HAV1 ZC3HAV1L ZC3HC1 ZCCHC10 ZCCHC8 ZCRB1 ZDHHC17 ZDHHC18 ZDHHC20 ZDHHC3 ZDHHC5 ZDHHC8 ZFAND3 ZFAND5 ZFAND6 ZFC3H1 ZFP36 ZFP91 ZFPL1 ZFR ZFX ZFYVE16 ZFYVE19 ZFYVE21 ZFYVE9 ZGPAT ZGRF1 ZHX1 ZHX2 ZHX3 ZKSCAN1 ZKSCAN4 ZKSCAN8 ZMAT2 ZMAT3 ZMAT5 ZMIZ2 ZMYM1 ZMYM2 ZMYM3 ZMYM4 ZMYND11 ZMYND8 ZNF106 ZNF143 ZNF148 ZNF185 ZNF207 ZNF217 ZNF219 ZNF221 ZNF24 ZNF274 ZNF276 ZNF280C ZNF280D ZNF281 ZNF292 ZNF318 ZNF326 ZNF346 ZNF362 ZNF367 ZNF384 ZNF385A ZNF407 ZNF414 ZNF428 ZNF443 ZNF462 ZNF469 ZNF496 ZNF507 ZNF511 ZNF516 ZNF518A ZNF574 ZNF579 ZNF592 ZNF593 ZNF597 ZNF598 ZNF609 ZNF618 ZNF622 ZNF629 ZNF638 ZNF644 ZNF646 ZNF652 ZNF654 ZNF687 ZNF692 ZNF706 ZNF710 ZNF711 ZNF740 ZNF787 ZNF800 ZNF827 ZNF830 ZNF831 ZNF844 ZNF888 ZNHIT1 ZNHIT3 ZNHIT6 ZPR1 ZRANB2 ZRSR2 ZSCAN25 ZSCAN29 ZZEF1 ZZZ3
Column: mmc2.xlsx-RNA_synth_degr_regul-Unnamed_2

Genes (359): A1CF AAR2 AFG2A AFG2B ANP32A ANP32B ANP32E APOBEC3B APOBEC3C ATXN2 ATXN2L ATXN7 ATXN7L1 ATXN7L3 BZW1 BZW2 CACTIN CHTOP CRNKL1 CSDE1 CWC15 CWC22 CWC25 CWC27 DAZAP1 DDX17 DDX18 DDX19A DDX19B DDX20 DDX21 DDX23 DDX24 DDX27 DDX28 DDX31 DDX39A DDX39B DDX3Y DDX41 DDX42 DDX46 DDX47 DDX49 DDX50 DDX51 DDX52 DDX54 DDX55 DDX56 DEAF1 DGCR8 DHX16 DHX29 DHX30 DHX33 DHX34 DHX35 DHX36 DHX37 DHX38 DHX40 DHX57 DKC1 DZIP1L EBNA1BP2 ELAVL1 ERAL1 EWSR1 EXOSC10 EXOSC9 FASTKD4 FIP1L1 FLYWCH2 FMR1 FUBP1 FUBP3 FUS FYTTD1 GAR1 GLE1 GPANK1 GPATCH1 GPATCH3 GPATCH4 GPATCH8 GPKOW GRSF1 HABP4 HEATR1 HEATR3 HEATR5B HEATR6 HINT1 HNRNPA0 HNRNPA1 HNRNPA1L2 HNRNPA2B1 HNRNPA3 HNRNPAB HNRNPC HNRNPCL3 HNRNPCL4 HNRNPD HNRNPDL HNRNPF HNRNPH1 HNRNPH2 HNRNPH3 HNRNPK HNRNPL HNRNPLL HNRNPM HNRNPR HNRNPU HNRNPUL1 HNRNPUL2 HTATIP2 HTATSF1 IMP3 IMP4 INTS1 INTS10 INTS12 INTS2 INTS3 INTS4 INTS5 INTS6 INTS6L INTS7 INTS8 INTS9 IRX4 ISY1 KHDRBS1 KHDRBS3 KHSRP KIN KNOP1 KRI1 KRR1 LARP1 LARP1B LARP4 LARP4B LARP7 LOC102724159 LOC102724594 LUC7L LUC7L2 LUC7L3 LUZP1 LZTFL1 MAGOHB MAK16 MATR3 MBD2 MBD3 MBD6 MCRS1 MESD MEX3A MEX3C MEX3D MIER1 MIF4GD MSI1 MSI2 MTDH NCBP1 NHP2 NIP7 NOP10 NOP14 NOP16 NOP2 NOP56 NOP58 NOP9 NPM1 NUCLEOLIN NVL PA2G4 PDAP1 PNISR PODXL2 PRKRIP1 PRRC2A PRRC2B PRRC2C PTBP1 PTBP2 PTBP3 PUF60 PUM1 PUM2 PUM3 PWP2 QKI R3HCC1 RALY RALYL RAVER1 RBFOX2 RBM10 RBM12 RBM12B RBM14 RBM15 RBM15B RBM17 RBM19 RBM22 RBM23 RBM25 RBM26 RBM27 RBM28 RBM3 RBM33 RBM34 RBM39 RBM4 RBM42 RBM45 RBM47 RBM4B RBM5 RBM6 RBM7 RBM8A RBMS1 RBMS2 RBMX RBMX2 RBMXL1 RBPMS RNPC3 RNPS1 RO60 RSRC1 RSRC2 SAFB SAMD1 SAMD4A SAMD4B SCAF1 SCAF11 SCAF4 SCAF8 SECISBP2 SERBP1 SF1 SF3A1 SF3A2 SF3A3 SF3B1 SF3B2 SF3B3 SF3B4 SF3B5 SF3B6 SFPQ SFSWAP SLIRP SLU7 SMN1 SMN2 SMNDC1 SMU1 SNAPC4 SNIP1 SNRNP200 SNRNP27 SNRNP40 SNRNP48 SNRNP70 SNRPA SNRPA1 SNRPB SNRPB2 SNRPC SNRPD1 SNRPD2 SNRPD3 SNRPE SNRPF SNRPG SNRPN SNU13 SNW1 SPATA20 SPATS2 SPATS2L SRBD1 SREK1 SRRM1 SRRM2 SRSF1 SRSF10 SRSF11 SRSF2 SRSF3 SRSF4 SRSF5 SRSF6 SRSF7 SRSF8 SRSF9 STAU2 STRBP SUGP1 SUGP2 SUZ12 SYF2 SYNCRIP SZRD1 TARBP2 TARDBP TBL2 TBL3 TDRD3 TDRD7 TDRKH TFIP11 THUMPD1 THUMPD3 THYN1 TIA1 TIAL1 TOE1 TRA2A TRA2B TSN TSR1 TSR3 U2AF1 U2AF1L4 U2AF2 UTP11 UTP14A UTP15 WAC WBP11 WBP2 WBP4 WWC1 XAB2 YAF2 YBX2 YBX3 YTHDC1 YTHDC2 YTHDF1 YTHDF2 YTHDF3 YY1AP1 ZBTB48
Column: mmc2.xlsx-RNA_binding-Unnamed_2

Genes (227): AHDC1 APTX ARID1A ARID1B ARID2 ARID4A ARID4B ARID5B ASCC3 ASF1A ASF1B BAZ2A BAZ2B BEND3 BHLHA15 BLTP3A BOD1L1 BRD1 BRD3 BRD4 BRD7 BRD8 BRD9 BRPF1 BRPF3 C11orf98 CBX1 CBX2 CBX3 CBX4 CBX5 CBX6 CBX8 CDYL CGGBP1 CHD1L CHD6 CHD7 CHD8 CHD9 CTC1 CXXC1 DCAF1 DCLRE1A DDB1 DDB2 DDI2 DFFA DMAP1 DMC1 DONSON DSCC1 EED EP400 ERCC1 ERCC2 ERCC3 ERCC4 ERCC5 ERCC6 ERCC6L ERF ERH EZH2 FIGNL1 FLYWCH1 GINS1 GINS2 GINS3 GLI2 GLI3 HIRA HMCES HMGXB3 HMGXB4 HUS1 ID1 ING3 ING5 INIP INO80 INO80B INO80C INO80D INO80E JMJD1C JMJD6 KTI12 LIG1 LIG3 LRWD1 MAGOH MAU2 MBD1 MBTD1 MCM10 MCM2 MCM3 MCM3AP MCM4 MCM5 MCM6 MCM7 MCM9 MCMBP MDC1 MECP2 MLH1 MPG MRE11 MSH2 MSH3 NABP2 NAP1L1 NAP1L4 NAP1L5 NASP NBN NHEJ1 NIPBL NOC3L NSMCE3 ORC1 ORC2 ORC3 ORC4 ORC5 ORC6 PBRM1 PCNA PHF1 PHF2 PMS1 PMS2 POT1 PURA PURB PWP1 PWWP2A RAD17 RAD21 RAD23A RAD23B RAD50 RAD51AP1 RCC2 REPIN1 RFC1 RFC2 RFC3 RFC4 RFC5 RIF1 RINT1 RMI1 RMI2 RPA1 RPA2 RPA3 RSF1 RTF2 SATB2 SDE2 SETD1A SETD2 SETD3 SETD5 SETD7 SLF1 SLX4 SMARCA2 SMARCA4 SMARCB1 SMARCC1 SMARCC2 SMARCD1 SMARCD2 SMARCD3 SMARCE1 SMC1A SMC1B SMC2 SMC3 SMC4 SMC5 SMC6 SMCHD1 SMYD3 SON SPIN1 SRCAP SSBP1 STAG1 STAG2 SUPT6H TELO2 TERF2 TERF2IP TICRR TIGD2 TIGD5 TINF2 TIPIN TLE3 TNRC18 TNRC6A TNRC6B TNRC6C TOP1 TOP2A TOP2B TOP3A TOX4 TRRAP TSNAX TSPY1 TSPYL1 TTI1 WAPL WIZ XRCC1 XRCC4 XRCC5 XRCC6 YEATS2 YEATS4 YLPM1
Column: mmc2.xlsx-DNA_bind_Repl_Repair-Unnamed_2

Paper: PMC12173752 (part 2 of 2)
